Paper: PMC12695898
Gene lists read by software from the paper's tables and supplementary files (Rummagene). Names were converted to human gene symbols, whatever the organism studied; row order is not kept.

Column: 41598_2025_27545_MOESM3_ESM.xlsx-Tryptic_Digest-Gene_names
Genes (2404): ZNF622, ADAR, AP2B1, OSBP, LMAN2, ARPC3, EPHX1, FUCA1, PRPS2, RBBP7, SOD1, CLIC4, DLST, SNX6, DCXR, BMS1, NXN, ACAD9, ALDH3A2, SF3B3, NUDCD2, HSP90AA1, GLA, FTSJ3, RPL27, PBK, GTPBP1, CLTA, PRKACG, PGP, IDH1, RPS6, MTIF2, SEC31A, CBR1, PFKP, DDX19A, TFAM, SDF2L1, FDFT1, RNF20, MRPL2, VCP, SNRNP200, RRM2, PDCD6IP, PRDX6, PHPT1, PRPF38A, SRI, PTBP1, ZPR1, FBXO22, HMGB2, FAH, PSMB1, DIS3, DHX37, THRAP3, DARS1, MRPL53, BID, PPP2R1B, DDX42, NANS, FKBP8, ADSL, PRXL2A, COPE, SLC25A6, GAPDH, HMGB3, BPNT2, SCARB2, NOL9, POLD3, PYGL, SDCBP, KTI12, CNDP2, CDC123, TMEM65, STIM1, DNASE1L3, MRPL23, FER1L5, SETMAR, RAD23A, CMAS, GNG12, GALK1, IGF2BP2, LYAR, ARL3, KARS1, RNPS1, GATAD2A, DNAJC19, SF3B2, WDR12, PAK1IP1, PARK7, IDH2, HGS, AIP, RSRC2, COTL1, MGAM, MRPL43, HUWE1, TOX4, HEATR1, UTP14A, ACAT1, PDIA3, KRI1, RTCB, CASC3, GSS, OXSR1, PLK1, NOLC1, PTK7, DYNC1H1, ZMPSTE24, APEX1, KIF11, CSTB, ALKBH5, HMOX2, ADAM10, RPL18, CXADR, EXOSC7, PPP2R2A, BRAT1, DYNC1I2, RPS19BP1, SRP14, CTNNB1, AFG3L2, LYZ, FTO, ANP32B, RAB3GAP1, ASNS, ATP5MF-PTCD1, UBTF, POLR1A, TES, GON7, DNAH2, UTP15, DAP3, CBFB, LUC7L3, CS, KIF2C, YIPF2, BYSL, PARVA, VPS13C, GIGYF2, AUP1, POR, MXRA7, LBR, BUD31, MSMO1, MYH10, FLOT2, CSRP2, TBC1D4, MACF1, CTCF, FUBP3, FKBP10, PHF5A, PDS5B, LAGE3, MECP2, RPS12, H1-2, NADK2, POP1, MYOF, USP10, DMXL1, RPL14, MTHFD2, TMEM70, CPQ, OGT, TMPO, BCS1L, LARP4, UPF1, EXOSC2, BRIX1, GABARAPL2, TMEM184C, MYO1B, SNRPD2, LARS1, SLC25A3, KRT14, MEPCE, RRAS, RAB21, PLAA, RFC2, DNAH8, ARHGAP1, VRK1, GPKOW, COPS2, KPNA1, LGMN, TYMS, RPL31, POLDIP3, CDK5, METAP2, UQCC2, NAP1L4, SEPHS1, CNBP, PTMS, COMMD9, CP, EIF3A, MAPK3, PFDN4, ERP29, MCM6, FMR1, SUPT6H, GNAS, PRIM1, KRT17, SEC23B, FLNB, TAF15, AIFM1, DHX30, RDX, NRDC, MTCH1, DDX56, ZNF207, NDUFA13, HLA-A, SEC31B, TRIM23, ADRM1, MYO1C, YWHAG, RAB10, SAP18, IPO5, ARG2, MBOAT7, RBM39, ACAA2, CTNND1, ANXA1, SPTAN1, POLA1, LRRFIP1, TOMM34, TUBB4B, BCLAF1, COPG1, GNA13, RPAP3, PSMB5, NCOR1, ITCH, PELP1, TKT, RANGAP1, TOR1AIP2, PSMC2, HP1BP3, YES1, MACROH2A1, RIMOC1, PHB1, FAM117A, CPT1A, HDAC1, G3BP2, NUP98, SPG11, PSMD4, BAZ1B, ADSS2, RALB, KRT79, SLC25A24, GRPEL1, ERLIN2, PABPN1, SURF4, UTP6, DDX20, TBR1, NONO, DBN1, SNCA, PCNA, LMNB2, BSG, NUFIP2, SNX1, COX7A2, CCT4, NME1, NDUFB4, NEK9, SEC61B, PPP1CA, ITGB1, TMEM256, PM20D2, RBM34, CAND1, UBE2C, EEF1D, CTSB, CUL1, CISD1, M6PR, HADHB, GLB1, SP1, CIAPIN1, MAPK1, MRPS27, H3C15, RPLP1, RPL30, CDKN2AIP, AFDN, MRPL18, AGK, MYL6, MSI2, RPA3, GDAP1, CKAP5, ATP5ME, CDS2, MAP1B, EHD4, PFKM, RPL7, NSUN5, GALNT2, UQCR11, NUP133, CENPV, MRPL27, RPL35A, STAT3, DERL1, SLC19A1, NUP214, XPO7, CNP, RPRD1B, TXNDC12, RBM26, ALB, ILF2, ACTR2, CCT2, USP39, JPT1, USP9X, EIF5, TFG, RCN2, HABP2, PLOD3, ANAPC7, TRMT6, HSPB1, ETFDH, CSNK1E, GLS, PDXK, ZFAND6, TMEM33, TERF2IP, SMCHD1, FGF1, NAA40, LSM2, VPS26A, COXFA4, EEA1, RAN, PRRC1, DDAH1, PFDN1, DIABLO, AMOT, AGPS, WDR43, PNN, CNOT9, RPL6, RDH11, LMAN1, NHSL3, SMC2, FH, LRRC40, HLA-B, SLC75A1, SHMT1, TCERG1, RBM3, CCDC86, DMD, BLVRA, TXNDC17, PCYOX1, EIF2B1, PCBP3, PSMC1, ASRGL1, GART, UPF3B, TACO1, ADD1, COA4, ADH5, BZW1, DPP3, IDH3B, DHTKD1, DPH1, CRYZ, CLPP, SART3, S100A11, ACTBL2, TUBB8, PIN4, MPP1, PRKAR2A, ACTR3, DDI2, BCAP31, DPM3, GSTM2, DHRS7, ACLY, CDV3, AP1S1, LDHB, PACSIN2, KIF5B, ALDOA, UGP2, HSPD1, LSM3, PPP1R8, PPP1R12A, TMED2, VAPB, MRPS28, ATP5MG, PPIB, COPG2, RPL8, CD276, SLC1A5, KPNA3, BAX, CAPZA1, PSMD13, VAMP7, NFU1, PDE12, SMNDC1, CHMP2B, TSN, TCP1, SAFB2, MRPL44, TAP1, TXLNA, XPNPEP1, SYF2, RADX, TIMM13, CSTF1, FXR1, SPTLC2, UPF2, NXF1, ECHS1, RRS1, DCTN4, CYB5R3, SRPK1, HIGD1A, GTF3C3, PSMA5, ARL1, SUPT16H, TPD52, MMUT, ACTL6A, NCLN, SMPDL3B, HEXB, BTF3, PYCR2, UGDH, MT-ND4, ACTB, RPL19, FIP1L1, DDX54, GLRX5, FBL, NHERF1, TBCB, SUPV3L1, CAPNS1, KPNB1, EIF2S2, SNRPF, RAB14, RPS3, TTLL12, PPP3R1, CTBP2, FAHD1, MIF, RAB6B, PRPF31, NEB, DDX21, DCUN1D5, PSMD7, SRRM2, LTA4H, PSAP, XPOT, LAMTOR2, GFM1, XRCC5, ATP6V0A1, CIRBP, PLIN3, PDIA6, EMC4, FASN, EIF2B3, SGTA, ELP1, CAPZA2, HSD17B12, VCL, PTCD3, STUB1, RAB2B, LAMTOR1, CPD, CANX, PGM2, GEMIN4, NDUFB11, NUP35, HADH, PSME2, CARM1, VPS53, TMUB1, FXYD6, SDHA, SNX12, WDR3, MKKS, TBCA, POLR2B, RPS21, SPR, SYPL1, FKBP2, SERPINH1, HNRNPUL1, NSA2, MRPS31, PPIF, SEC23A, ACSL1, SRRT, NENF, EFHD2, PSMD12, LEMD3, SAP30BP, EIF3H, PPAT, NUDT21, CIP2A, MCM3, HADHA, CALD1, TUBB2A, VKORC1L1, AK3, SMARCA4, DHX15, PCBP2, LMNA, SLC25A13, CEP43, DPY30, TRMT1L, LUC7L2, TMED4, RBM25, KLC1, GPI, ELOC, MFN2, NOL11, UBE2O, PDS5A, SART1, PYCR3, SLC37A4, SRP9, HMGA2, PHB2, DDX17, EIF2B2, COQ8A, MRE11, EIF3J, NUP155, MCCC2, IRAG1, STAU1, UCK2, SCD, GOLGB1, CCT7, CALU, GDI1, AATF, PYGB, SARNP, MYH9, HSD17B11, ARMC6, LAMTOR4, RFC1, DNTTIP2, PBDC1, MAK16, HMGN5, CSTF3, SNRPE, CSTF2T, ATG3, TSPYL1, ACAA1, PRIM2, PLRG1, TPD52L1, ATP6V1B2, RPS24, LYPLAL1, PREB, RRP1B, PRDX1, SFN, PPP4C, RTN1, POLD1, HMBS, EMC1, WARS1, NUDC, TAGLN2, RPS15A, TIMCC, ABCF1, SLC25A11, PPT1, SUCLG2, PLP2, HNRNPDL, YLPM1, ZC3H14, PDHB, TOMM20, PTPN1, ELMOD2, ATP5PD, BTF3L4, DHX8, PEX11B, ATIC, GSTO1, ANP32E, LRTM3, TOMM7, PAK2, CLUH, ACAT2, TARS1, YWHAH, CCNA2, UBAP2L, ALDH18A1, MAVS, RCN1, DNAJC2, DCTN2, ALYREF, EFNB1, KCTD12, DLG3, ACIN1, PSMB3, SF3A1, PYCR1, KPNA2, APMAP, HIVEP1, BAG2, PSMA2, NHLRC2, FHL1, ATP6V1F, ENSA, PDK3, TRMT112, HNRNPA3, SMC1A, ATAD1, IMMT, SERINC1, NCKAP1, MRTO4, VTA1, TUBB2B, YWHAZ, TMEM43, PSMC5, AIMP1, MCM7, SCRIB, USO1, EIF4H, TPI1, GDI2, AAK1, TMX2, HEBP1, RPN1, ALDH7A1, SUCLA2, MTPN, PCCA, PCLO, ACOT13, ALDOC, DSTN, YY1, NPM3, TMEM245, COX6B1, ARL2, RAP2C, NIT2, KIF2A, DFFA, MACROD1, SLX4, GATD3, SMC4, PRDX2, NTMT1, GSTM3, ATP5PO, NAA15, ATP6V1A, ORC4, CKAP2, GPN1, THOC2, ACO1, ILF3, FAIM, PRMT5, CD81, CFL1, TMCO1, RPSA, DDX6, ZYX, TP53RK, SMU1, GEMIN5, KDM1A, TRIP12, FARSA, EIF3B, ELAC2, VNN2, SKIC8, STOML2, WFS1, RPL12, TRIR, IQGAP3, ENY2, RNPEP, ERAP1, SON, ERAL1, NSUN2, PTDSS2, FANCI, AGFG1, SYAP1, CTBP1, GBE1, YARS2, RPS4X, CDC73, MRPS10, ANKRD17, DMBT1, FLOT1, RPL37A, RTN4, PTGES3, HSPE1, ENO2, PNPT1, TPP1, MSH6, CHMP6, AGL, XRCC6, EPRS1, EIF4G1, YBX1, PRKDC, OGFR, RAB24, PTMA, UBA3, SF1, HNRNPR, LPCAT3, PURA, PHGDH, ARPC1A, UNC45A, EIF1B, MRPL46, TRMT1, PRDX5, MCAM, ARHGDIA, PRPF8, SLC6A15, TOP2B, CCDC22, CPSF7, EIF5B, PSMC6, DNAJC9, NDRG1, EIF3K, UBA2, ACOT7, EXOSC4, DDX50, PPP4R3A, NAE1, SLC35F2, POP7, NDUFB10, DPM1, UQCRC2, SPNS1, DBNL, EPB41, DAZAP1, BOP1, ELOB, HSPBP1, RAD50, ATAD3A, CACYBP, RAB35, TRABD, SNX4, DCTN3, SNRPB2, CDH2, NAMPT, AP1G1, HMCN1, EIF2B4, BRI3BP, EXOSC3, DRAP1, NUP107, PNO1, TMX3, SYNGR2, VDAC3, SRSF11, TUBAL3, SCAF8, PDCL3, CISD2, TIGAR, CCDC47, CBX5, PSMB6, HIBCH, GAP43, COPB2, TPD52L2, SPART, SRSF6, RPS20, GNL1, VPS51, MATR3, RAB13, EIF3I, LONP1, RSL24D1, PGRMC2, MCM2, RPL15, XRN2, NOC3L, NUP54, GATAD2B, RTCA, RPS11, NDUFA11, GSK3B, ACSL4, GNS, SLC4A1AP, RHOT1, COA3, PTPN23, SSB, MRPL48, RPS7, MT-ND3, SLC16A1, CTSD, ALOX5AP, ACBD3, CYC1, CHRAC1, DPYSL5, DDX10, RAD21, TIMM8A, DAD1, PRPSAP2, MCM4, PNMA5, UBE2L3, STT3A, TMEM205, NEMF, VPS33B, PPM1G, TTR, GAA, GNAI2, OSBP2, NUP43, PSMB2, ABCD3, HAT1, CHCHD3, EFTUD2, PROCR, AKAP12, CPNE2, ITPA, PMPCA, NFYC, CLNS1A, CDIPT, NUP62, MAP4, HNRNPK, STX7, RPS19, JAM3, COA6, EIF2S1, PABPC1, PPP1R11, SEC24C, ZNF593, SSBP1, STX10, ADPRS, RPL7A, AKR1B1, TIMMDC1, HSDL1, AP1B1, PIGS, ATP1A1, MPST, NUP93, SPRR1A, NAP1L1, STMN1, TUBB, P4HA1, REEP5, PPIL4, MAT2A, TCOF1, MARCKS, PPIE, SSRP1, CWC15, KRT9, SLFN11, CUL4B, KNTC1, PDAP1, PSMA3, RRAS2, PDHX, PRPF3, LRBA, SCO2, SLC27A4, DDX52, SMARCC2, MRPS30, CDC42EP4, DCAF13, KRT6B, EIF3G, NMT1, VDAC1, DNAJC11, CYB5R1, MTHFD1, RPS23, CAP1, DAG1, DDRGK1, SAR1A, RPL35, HNRNPH2, ACACA, ARSA, EPS15, RFC3, ELP2, KRT10, NUCB2, LCLAT1, ANXA5, CPSF2, TRIM25, LSM5, WBP11, UTRN, YWHAE, BLOC1S2, PFKL, TIMM8B, KLHL17, RINT1, RPS13, SH3GLB1, CBS, RPS27, NDUFB9, CAST, L2HGDH, RARG, H4C1, UQCRC1, RPL11, NOC2L, RAVER1, TBL3, CLTCL1, IQGAP2, COX5B, CLPX, NOSIP, CYRIB, SVIP, TK1, TST, RSL1D1, ACSS2, PRKRA, LETM1, MRPL40, EXOSC8, MRPL24, PITPNB, ACO2, IGHMBP2, PGK1, CCT8, CHD4, SMS, SCAMP3, TOR1A, QTRT1, RETREG3, KRT1, EIF6, ECI2, STX12, ANP32A, SNX5, BRD2, PGLS, GOLT1B, ZC3H11A, UBQLN4, CRKL, POLDIP2, RARS1, RPL5, GCSH, CLPB, CSDE1, CHORDC1, SNX2, GLOD4, PYM1, GRHPR, CMPK1, RPA2, IDH3A, PITPNA, CYFIP1, PRMT1, TBL2, NLE1, PQBP1, OSBPL8, UBE2S, PTRH2, MGST1, TRMT10C, HDGFL2, SACM1L, ERO1A, IGF2R, PALM, SNRNP70, TSPO, TMED5, YBX3, TMED1, TRA2A, SRSF1, EIF2D, VNN1, TFRC, CAD, PSMA4, DHCR7, YARS1, UTP3, RNH1, MRPL22, PRSS3, TALDO1, PDLIM1, RPL29, RNF40, RAB6A, RPS18, PSAT1, CHMP4B, C1QBP, PRKCSH, DNAJB6, CNPY2, UQCR10, DUSP3, APOO, NDUFA9, FAF1, IQGAP1, XPO5, RECQL, GCN1, GPD2, SLC1A4, FASTKD5, SPTBN1, NSUN4, EPB41L2, AARS1, TCF20, KNOP1, TNPO1, LRPPRC, ESYT1, RPL4, SF3A3, PSME1, ACYP1, LARP1, TXNDC5, ARL6IP5, TRA2B, MCFD2, NAXE, CYB561D2, CDKN2A, STAT1, HSPA4, UBQLN2, PRPF6, EHD1, H1-3, SLC5A6, ABCA4, SNU13, TMEM94, PAWR, CYB5B, TKTL1, PPA1, IMPDH2, SNAP29, GANAB, EEF1B2, CTSC, ATP5MK, RHOT2, NUCKS1, COX17, RAB9A, SYNCRIP, PREP, LRRC59, PRPF38B, KIF23, PUS1, NPEPPS, CHLSN, SRSF2, GOT1, ARPC5L, TSC22D3, RRP12, BCCIP, ATP1B3, DPYSL3, ATP2B4, PSMA6, PCK2, GAPVD1, CRMP1, TUBB4A, MRPS18B, ACACB, RACGAP1, ITGA5, EPS15L1, MFSD8, PDCD4, UFD1, CKB, SCML2, PPP2R1A, LTV1, ABCE1, LAMP1, CAPRIN1, HNRNPF, MRPL49, BUD23, KRT2, ARF5, SPCS2, SUZ12, GNAQ, IGF2BP3, IPO7, KRT8, SRP72, ISOC2, MRPS35, BANF1, WDR44, ATP2A2, CD99, HSPA8, COPS6, RSF1, MKI67, TPR, MRPL28, MT-ATP6, EML4, RPL38, CNN3, EMD, NOP14, DSP, COX5A, PRP4K, GBA1, EIF4A3, FHOD1, MARCKSL1, SF3B6, ATP6AP1, TSG101, PFDN5, NDRG2, FIS1, HSPA14, CADM1, NUDT5, CCT5, SGPL1, OAT, SRRM1, AHCY, BBS9, NES, CASP3, SCAMP2, ADPGK, KRT77, EIF4G2, USP5, FLNA, LRRC47, STIP1, NOC4L, POFUT1, SNX3, WDR18, TTN, U2SURP, MYDGF, SEC11A, TM9SF2, EEF1A2, VPS35, DPYSL2, ATP6V0D1, RAB6C, HDHD5, PRPF4, SAMM50, MARK2, LRRC57, WARS2, ZW10, SYNGR1, TSLIG3A, SEC13, RBM17, UMPS, CORO1C, VAPA, PODXL, FKBP3, UBXN1, CLIC1, SLC35A4, PGM1, HMGA1, DNAJC8, CHTF8, FAM162A, PLEC, PSMC4, IRS4, HSDL2, AP3B1, U2AF2, DDX49, GEMIN2, VTN, TRAP1, EIF2AK2, NDUFV1, SLC25A5, RFC5, ATP6V1E1, PSMD6, AHNAK, HNRNPH1, RPP30, SPTLC1, EDF1, SRSF9, MAPK1IP1L, EZR, MDH1, SNRPD3, CHERP, SRPRB, SPAG5, NSF, DNAJA3, CAT, ATP5PF, RPS28, AARS2, GTF3C4, JMJD1C, CYP51A1, PUF60, NDUFAF4, CAB39, NDUFA2, G3BP1, SORT1, CHCHD1, ABHD10, PRRC2C, PKP1, ACTN1, ZNF326, PSMC3, PA2G4, FXR2, PDIA5, CPSF6, EIF4A1, MAPRE2, CD2BP2, NACA, EIF3L, HCFC1, LARP7, PPP1R7, NOP56, EWSR1, CAPZB, WDR77, CCDC51, DDX24, ANXA7, SNRPA1, MTCH2, HLA-C, GLUL, LSM12, SKP1, EXOSC9, PSMD8, PLS1, FAM168B, PRPS1, TOR1AIP1, CPT2, RPL32, TMEM192, RBBP5, RRP9, RAB3A, MCAT, SORD, NUTF2, PCBP1, HSPH1, HDLBP, KLC2, HBS1L, HNRNPC, GRB2, DARS2, DDX39A, STRAP, RRBP1, PNP, RPL10, ATP1B1, EEF2, MBLAC2, MOGS, SLC39A14, OTUB1, NCDN, ARFIP2, NAA10, HMGN1, FERMT2, ABCA7, SPRR1B, NOL7, CCDC12, PPID, ANXA4, MRPL1, DHCR24, TOMM40, HTATSF1, DNAAF5, H1-0, RACK1, MFGE8, PGD, SLC3A2, EEF1G, BUB1, GTF2I, APRT, NIPSNAP1, PPP1CC, ASPH, DDB1, MSH2, YRDC, VPS37B, NPC1, CD59, PSMB7, SUGT1, SUMF2, PCYT1B, CBX1, SUPT5H, HSD17B4, EIF4B, POLE3, NSFL1C, S100A8, NNT, TEX10, BUB3, CSTF2, HAX1, TSLIG3B, ACOX1, MACROH2A2, SNRPC, RAB18, LSM14B, PSMD11, SLC25A1, PITRM1, NDUFS1, KIF14, NIFK, MGST3, PDLIM5, IDE, CCDC6, HIGD2A, ARPC5, IDI1, NOB1, KTN1, MLEC, RPL10A, TXNRD1, CPVL, RPRD1A, FUNDC2, SLX9, RPS16, API5, ACADSB, GNL3, VBP1, COMT, RTRAF, RPA1, AK1, TIMM44, NSDHL, EMC2, TMSB10, SFT2D1, EIF3D, MDC1, RANBP3, BAK1, PPP2R5D, MTREX, RPL13, SRSF4, PRPSAP1, ANXA6, FXN, RABL6, GORASP2, EIF4E, RCL1, NRP1, RPL18A, HELLS, PIK3CB, COPZ1, CGGBP1, TUBB6, SRP54, CYCS, WDR11, SNW1, DCTPP1, DNAJB11, NAT10, UBFD1, DNAJC7, GLMN, HIBADH, ABCF2, BAG3, RUVBL2, GNPDA1, RPS25, FKBP4, RAP1B, SSR4, CPSF3, SLIRP, TMX1, SLC25A4, ESYT2, KYAT3, SUB1, CCAR1, L1CAM, SBDS, SNAPIN, NTPCR, RNF121, PSIP1, ATXN2L, ALDH9A1, MRPL19, NUBP2, POLR1G, PEBP1, HIF1AN, GYG1, F5, LASP1, KRT78, HPRT1, RBX1, YTHDF3, PKM, MMAB, TEX11, HNRNPAB, RPL22, IPO4, AP1M1, RCC1, HYPK, ARFGAP1, KRT5, AKAP1, FLNC, SRSF5, SLC30A1, UTP4, MRPL45, GSTZ1, DKC1, PPME1, CDC37, DNM2, MPP2, TPM1, FARSB, LAP3, SH3GL1, VPS29, TSFM, ATP5MF, PDCD6, CASP14, P3H1, AKAP5, HSPA4L, TPX2, CNOT1, CAPN1, TMEM179B, NUP205, MPLKIP, TIMM50, SERBP1, RBM19, HNRNPD, TOP2A, SMIM20, PLD3, CHAF1B, MYG1, PDCD11, POLR2E, YTHDF2, BABAM1, HSPA5, KIF4A, RDH13, HMGCL, NMD3, SAMHD1, CKAP4, RPL27A, ARIH1, UBR4, TOP1, RO60, RUVBL1, SCCPDH, PFDN2, CLPTM1, KIAA1210, RPS3A, TMED9, GRWD1, TUFM, SFPQ, TXN2, SRC, PSPC1, NKRF, TBCE, ECSIT, TSR1, KPRP, ALDH1B1, CUTA, C19orf25, ADK, ANKRD31, NOP2, SARS2, FEN1, RANBP2, GYPC, NCBP1, COPB1, RAB8A, GET3, GTF2B, FKBP5, HSD17B10, SLC12A2, SCRN1, CARS1, VARS1, UCHL3, TECR, TPM3, MUC19, HDGF, DSG2, MRI1, KRT13, GIPC1, ETF1, JUP, HNRNPA0, GPR180, RAB5C, SEC24A, NCAPG, FSCN1, AAGAB, XPO1, XRN1, CDC5L, FOXK1, BASP1, SNRPA, HEXIM1, SAE1, DNAJB1, MCTS1, GNL2, AHSA1, DDX5, PUS7, EIF3E, TMEM87A, ACTR1A, TMEM165, NECAP2, MAN2B1, SELENOI, TTC1, NUMA1, NDUFS3, RTN3, ARMCX3, ANXA11, ERP44, OSGEP, TOMM22, NCAPH, MRPS26, TACC3, TXLNG, PPIA, GSPT1, TMEM14C, IMP3, RMDN1, CDC27, NEFM, CTSA, KHSRP, RABEP1, CLINT1, RPS5, CCT3, MDH2, HMGB1, DSG1, TDRKH, ATP5PB, PPIH, TCEAL4, GPATCH4, RPS9, GPHN, NUP160, WDR74, YIPF6, RPL23, CDC42, TMED10, SQLE, NASP, SUCLG1, ZRANB2, C11orf98, IRF2BP2, EMG1, CPNE3, COPS7A, CBX3, RPGRIP1L, KIAA1143, MRPS11, PAFAH1B1, MANF, SMARCA5, UQCRB, TM9SF4, LANCL2, ZC3HAV1, DDX1, PRKAR1A, MRPL4, OLA1, BZW2, EIF3M, MCC, CCAR2, RANBP1, TOMM6, SCFD1, SRSF7, PLOD2, PRRC2A, ALDH5A1, IER3IP1, CTTN, USP14, GMPS, COPS3, PSMA1, CMC1, GGCT, PDXP, AAAS, PSMF1, IVD, PES1, PSMD3, INA, DRG1, ELAVL1, FUS, COX4I1, DTD1, AP3D1, KRT6A, SPRYD4, NUP88, TRIM28, AP3M1, RPL23A, PLCB3, ARFIP1, PGAM5, PCED1A, UGGT1, C8orf33, NUCLEOLIN, ARCN1, SMARCC1, AP2A1, ATP5F1C, VAT1, SSR1, NCAPD2, ARF4, CCDC8, NPLOC4, KHDRBS1, MRFAP1, MTPAP, RIDA, RBM8A, MBNL1, RBM14, HM13, LMBRD2, LARS2, CALR, HSP90AB1, MT-CO2, YME1L1, VDAC2, DNMT1, TWF2, NUP153, TBC1D10B, MCCC1, POLR2A, NME3, WDR41, TXN, DLAT, CHTOP, GTF2F1, FLG2, SCPEP1, RRP1, PFAS, WTAP, DDOST, GINS1, PWP2, C12orf57, RPS14, NAGLU, GTPBP4, DDX27, EDC4, B4GAT1, RALY, PDCD5, ADD2, PPIL3, ME2, RPUSD3, WASF2, MRPS23, TXNL1, MRPL21, VAMP3, CTPS1, HMGCS1, PSMD10, DIAPH1, NCEH1, SMARCE1, PCNP, JAGN1, TP53, PGRMC1, NAPA, CCT6A, ATP5F1A, CYB5A, COX6C, DDX47, ESD, SEC63, RPS8, SRM, SPAG9, GCC2, RPN2, RBM12, HACL2, BCL2L13, EXOSC6, PKN2, MTA2, SRP68, EBNA1BP2, RPLP2, THUMPD1, TMEM109, PGAM1, DNPH1, PRKACA, KRR1, CTNNA1, LUC7L, HNRNPM, WDHD1, STOM, LIMA1, CDO1, MAP1S, RNASEH2A, PRDX3, MTFP1, MTA1, RIOX2, MCMBP, MRPS9, SMARCB1, KATNAL2, DYNC1LI2, HEXA, DEK, ACADS, RPL21, DDX39B, SEC22B, PRDX4, MSN, ETNPPL, DDX46, DENR, USP7, TBCD, ACTG1, PHF14, SF3B1, RPL24, ARL6IP4, ALDH2, DR1, AAMP, YWHAQ, WDR1, PRPF40A, ACADVL, NAA50, SUMO1, CHAF1A, LAS1L, GSTP1, IARS1, MRPL37, SLK, DNAJA2, LOXHD1, SWAP70, UBQLN1, TWF1, NUP188, ROCK2, RAB7A, PLS3, EIF1, TUBB3, ABCB7, NDUFA10, ESF1, DHFR, GNAI3, APOC3, MBD3, TOMM70, LMNB1, ETFA, TRMT61A, EDC3, RBM28, RPL36, CLTC, MCM5, TMX4, PRCC, EPB41L3, AGTRAP, TBC1D15, TRIM33, SAFB, PMPCB, SIN3A, POLR1C, RPL9, RPL28, ARF6, NUP50, H1-4, SS18, CFAP20, NOP58, PC, MAPRE1, PIP, AASDHPPT, MYO6, CLGN, TPT1, UBA1, UBE2K, CRNKL1, PEX14, FAR1, NELFE, ETFB, ACADM, HACD3, ACTN4, PTBP2, NAGK, FDXR, C2CD2, GET4, LSS, UBLCP1, LRWD1, NDUFV2, LIN28B, G6PD, PFN2, PACSIN3, NPM1, LRPAP1, LARP4B, DLD, SQSTM1, PSMB4, INTS3, HNRNPH3, GLIPR2, ME1, RABAC1, CDCA5, DHX9, FAF2, PDIA4, H1-10, ACP1, PCMT1, HCCS, RAB32, HSPA9, UBE2I, HEMK2, EIF3F, ERH, MRPL11, PAFAH1B3, GNL3L, OCLN, YKT6, BPNT1, PSME3, USP11, PTGES2, GLRX3, ERC1, RAB2A, PFN1, NDUFA3, HINT1, LAMTOR5, DCD, RPS17, SPCS3, MPDU1, YWHAB, TPP2, ECH1, UHRF1, MGARP, NGDN, TRIP13, PAF1, DGKK, KRT18, FASTKD4, GSR, RHOG, P4HB, CCDC124, H1-5, RER1, LAMP2, DHX16, ACSL3, AIMP2, CRABP2, IPO9, COPS8, FAM114A2, TSPAN6, MRPS5, METTL16, SND1, PFDN6, STXBP3, PSMD14, MOV10, HYOU1, RFC4, PABPC4, COPS4, MTDH, TLN1, RPL3, EIF2A, BOLA2, PSMD2, NUP210, OGDH, CCDC43, CSE1L, SIRT1, PSMG1, COIL, ATP2B1, ARPC2, FDPS, WDR6, COPA, PDHA1, CTNNBL1, KRT16, PAFAH1B2, RPL34, POLR2C, CCNB1, PPFIA1, CSNK2A2, NIPSNAP2, LDHA, GPS1, MT-ND6, ZFR, GOT2, COQ9, WDR36, ACP2, GADD45GIP1, ATG4B, ERLIN1, DYNC1LI1, PRPF19, IGF2BP1, MTAP, RAB5A, IARS2, RCC2, CFL2, SDHB, ENO1, MAGED2, SFXN1, RP2, MRPL12, DRG2, HNRNPU, CIAO2B, AKR1A1, RBM22, NFS1, PAICS, UBE2M, CRELD2, SSR3, SHMT2, GNB1, CPNE8, FABP5, CEBPZ, MYH14, SLC29A1, RAB1B, GLO1, BCAS2, SURF6, HK1, COASY, TRUB1, RBBP4, VKORC1, OSBPL9, PARP1, DDX18, MRPS22, HNRNPL, DNAJA1, SMC3, DNM1L, TCEA1, NHERF2, STMN2, PPA2, NIBAN2, SCAMP1, SF3B4, MAT2B, NDUFA5, FUBP1, SCP2, RAB1A, PSMD1, IDH3G, RPS2, PPP5C, SLC2A1, HINT2, SLC7A5, AK2, CTH, TMEM263, RAB5B, RRM1, TNPO3, UCHL1, FLII, RAB23, NLN, RAP1GDS1, ARHGAP17, RAB3D, ZC3H15, ADD3, NARS1, DUT, DERL2, GSTK1, GFPT1, SNRNP40, MPHOSPH10, CUL3, DDX23, VIM, SRSF3, RTF2, SLC38A2, CPNE1, PI4K2A, RHEB, LAMTOR3, HMOX1, MTHFD1L, HSP90B1, GCLM, SLTM, ATP5F1B, EPB41L5, TARS2, ATAD3B, SNAP23, GLTP, ATL2, MTX1, RAE1, PPP1CB, DNAJC5, PCCB, SH3GLB2, ATP5F1D, RAD23B, NDUFS2, ATXN10, SYNE1, MYBBP1A, ABCB10, PPP1R14B, SNRPD1, DMAP1

Column: 41598_2025_27545_MOESM3_ESM.xlsx-GluC_Digest-Gene_names
Genes (1614): KIF22, DDX24, PNN, RING1, LRBA, HSPH1, IGF2BP1, COLGALT1, SRRT, RNF113A, ILF2, NOLC1, WDR43, RPL36, STOML2, UBE2K, VBP1, FNBP4, CD46, HSD17B10, PDCD6IP, METTL3, EIF1, METAP2, LRRC47, KHSRP, QKI, RPL7A, HEXIM1, ATRX, ZNF512, STMN2, UAP1, GBF1, ILF3, ARPC5, BAZ1B, ATP5PB, GSTK1, MAP3K7, RPL7L1, CCDC124, UBXN4, ZC3H13, NUP153, UBE2D2, RFC1, HADH, EPB42, EIF1B, BASP1, DDX1, MCM4, PAIP2, EHD1, ADD3, VAPB, MYL6, NIFK, RPLP2, FIBIN, FEN1, NDRG1, THAP11, SETD7, PACSIN2, RBM5, SEC16A, ENO1, MACROH2A2, SMC4, CRTC2, PTK7, ZNF326, ISY1, SCAMP3, FKBP14, RNF126, ATP6V0A1, CDK12, NBN, RAI14, ARCN1, CDCA8, GTF3C4, SCO1, RPL4, KRT8, EIF3L, HSP90AB1, PDHX, DPY30, SLC27A4, SAR1A, YAP1, ALDOA, NDUFB11, SLFN11, DBI, CDK4, KRT10, RAD18, FKBP4, NUDC, YEATS4, PPIF, SDF4, HAX1, GTF2F1, TWF1, TOMM70, EIF2S1, SDHAF4, RPL32, RPS3A, HMGB1, CDK2, NMT1, ARFIP1, EBNA1BP2, DTYMK, LSM14A, JMJD1C, TSC2, SRP54, MAP4K4, CETN2, KDM3B, SHTN1, COPG1, UCHL1, AKAP9, FHL1, MACROD1, MACF1, RETREG3, NSUN2, PSMA4, PRIMPOL, WDR44, BOLA2, MBD3, UBXN7, RPN2, SETD3, TCEA1, GDI2, SDCBP, DYNLL2, ERP29, SNRPD3, PTGES3, TIPRL, DDX55, ROCK1, DTWD2, UBE2J1, CTCF, CNOT3, PPP2R5D, EEF1D, TRIM5, GOLPH3, PRDX5, TOP2A, YKT6, RABL6, CLINT1, TUBB, SMARCA5, CHD4, SYF2, ALDH2, MANF, HLTF, AMOT, CTNND1, VDAC2, EFTUD2, DYNLT1, EEF1B2, BANF1, NOP14, HCCS, PCNA, ARF1, CFDP1, JAGN1, C19orf53, DYNLL1, CHORDC1, IQGAP1, PAF1, PLIN3, YWHAE, MIA3, MAPRE1, RSBN1L, AFDN, PSMA6, ARID4B, IDH3B, SNRPD2, RBBP7, SRRM1, SRSF5, MCCC1, MRPL11, GGCT, KIF4A, CHMP5, ATP5F1B, YIPF2, TOMM20, DRAP1, CALML5, PSME3IP1, BCAP31, MOB1A, TJP1, PPIL4, TPM4, HELLS, TPT1, SF3A3, NUP155, LARP4, RAB5C, ZNF346, CHMP6, SET, EIF2S2, DIDO1, CDC7, STAU1, RPL7, NOC3L, DNAJB1, RRS1, SDHA, GLE1, SAP30BP, BRCA1, ASPSCR1, NUCLEOLIN, AP2B1, SNAPIN, RBM4, PLEC, CNOT2, USP39, SLMAP, DDAH1, HSP90AA1, PSMA5, STRAP, MRPL40, TCERG1, ZC3H15, MLF2, TRIM28, DDX17, STXBP4, GADD45GIP1, CFL1, CMSS1, SFPQ, ANKRD17, SMAD4, SLC25A3, SAMM50, NTPCR, SOD2, AKAP12, NAP1L1, DDX47, DNAJA2, SCAF11, LYRM2, CCT4, COX5A, GOSR1, RAB14, SPTBN1, GPALPP1, MTHFD1, CAST, EXOSC1, H2BC26, RBM6, UNK, UQCRC2, MAT2A, SYNC, NKRF, PAWR, NKTR, IRS4, UMPS, CSNK2A2, STX12, SMS, SDF2L1, AHCTF1, PDIA6, GIGYF2, CARHSP1, MAP1B, PFAS, U2SURP, TCF20, ACAT2, TPI1, MPHOSPH8, HSPA8, SPR, PPID, EIF4E, PHB1, KPNB1, MAP2K2, DLGAP5, SMG8, PIN4, SDAD1, POLR1A, CACYBP, TSR1, INA, GEMIN5, CLIP1, STMN1, SWT1, TMPO, DUT, PSMC1, PSMD1, GGA2, MRTFB, CCNK, RFC2, PSMD3, SLTM, CD59, LARP7, EZR, YY1, ACTR3, NOP53, RECQL, EIF4B, PRPF40A, RMI2, MAP1A, CSTF2, RAB7A, NR2F6, KRR1, CYRIB, ATXN10, RPL18A, ZRANB2, DKC1, TSC22D3, EEA1, TRAF2, RHEB, EXOSC6, SNX3, LRPAP1, FAM219A, CMPK1, ATP5F1D, EML4, NAF1, CKAP5, ZMYM4, UBR4, RRP15, TERF2IP, PTBP1, MKI67, AKAP8, GPS1, FKBP3, REPS1, EIF3B, DYNC1H1, PSMD10, PSMA1, HSPD1, NOP16, PSMA7, FLNB, CYCS, EXOSC9, RPS27, MTA2, MCFD2, COPS3, CCDC88A, TPM1, SMARCA4, SF3A2, FAIM, COMT, MRRF, KIF2C, RPS12, HSP90B1, CALU, LRRFIP1, CHMP1A, MRPL49, KTN1, SAFB2, PABPC4, YLPM1, ADAR, FKBP10, CDC42, DDX27, MRPS35, PCM1, NUP43, HNRNPR, GET4, SF3B1, NDUFAF2, CWC27, PDHB, RPL13, CCT5, XRN2, RUFY1, SLC39A10, EWSR1, DES, DNAJC7, KDM3A, STAG2, SUZ12, UCHL5, HDDC2, SEPHS1, IFT74, PFDN5, SLC12A2, PHF3, NIPSNAP1, SART1, UBA1, EIF2AK2, RANBP2, FUS, CCDC47, FH, PRRC2C, ACTN1, LARP1, AGPAT1, OTUD4, CWC15, PSMC3, HNRNPH1, CALML3, LONP1, LARP4B, WDR46, RPS6, SEC23IP, TIMMDC1, REEP5, GNG5, DFFA, RPL10A, EIF5B, MED4, NFXL1, GAPVD1, GNG12, MRPL12, CCDC117, GATAD2A, RMND5A, EBAG9, PGD, MATR3, RANBP1, LMCD1, GOLGB1, UQCRC1, SSRP1, HNRNPK, MEPCE, DST, MEAF6, MYO18A, ANKHD1, DDX18, TERF2, C1orf52, FAF2, ACADSB, RBBP6, RSL24D1, NACA, SNRPA1, OLA1, NUDCD3, LRPPRC, ADD1, GFPT1, TXLNG, CIAPIN1, HGS, MYL6B, NDUFV2, OBI1, CANX, RBM22, COMMD8, ARL6IP4, YWHAG, HNRNPA3, ARFGAP1, LMNB1, PFDN1, CP, SUGT1, RAB11FIP1, PPP4R1, RBM10, SOD1, HAUS8, COPS4, PSME2, HEBP1, MNAT1, CC2D1B, MICALL1, PRPF40B, CRCP, POLR2I, RPL11, EIF3G, ZNF318, C1QBP, SNW1, MRPL52, RNF220, TXLNA, ARL6IP1, GNB1, NUCB2, SRSF6, EDC3, PRPF8, DHRS7, MRPS2, SAFB, YJU2, TAF12, TPM3, XAB2, STIP1, RABGAP1, WAPL, CCAR2, NELFB, AP3D1, TUBA1C, SPEN, VPS35, GRB2, IARS2, VPS35L, RPL21, IMP4, CTPS1, ANP32B, BRD2, RPL3, STAT1, ATP6V1G1, EIF4G1, EFHD2, CSDE1, PDIA4, CAPZA1, RPS19, ARHGDIA, RABGEF1, SF1, RRP1B, VRK1, KPNA2, NCOR1, VPS25, ATL2, PARP1, FIP1L1, KIF5B, PATL1, PPIA, CFAP298, NSDHL, EMC8, ACTN4, HSPA4, OGA, SND1, ALDH1B1, KIAA1143, FAM114A2, PITPNB, C19orf25, WAC, NDUFB7, ELAC2, RAN, TBCB, ZNF292, PNP, ATP5IF1, HTATSF1, AARS1, P4HB, RRM2, SNCG, CZIB, TXN, RAB10, MARCKS, TAF10, PEA15, HMG20A, PRRC2A, CCDC86, MIF, CS, NDC80, ITGA6, GTPBP4, SCAMP2, TXNDC5, CUX1, WNK1, ZNRD2, AP1B1, GLUD1, PBK, ATG3, HOOK3, MAPRE2, SASS6, AKAP8L, VCL, OCIAD1, MSH2, PFDN2, SPDL1, KIF11, MRPS26, RBM42, AIFM1, MAPT, SOAT1, ENY2, SHMT1, PHAX, TCOF1, PYM1, NIPSNAP2, RNF214, CNPY2, PDIA3, ATP5F1A, GCSH, SPC24, TLN1, DHX37, TAF2, RPS21, DBN1, MRPS31, CNBP, SNU13, EPRS1, TRIM33, CIP2A, ACIN1, CDC37, ANKS1A, PSPC1, MPHOSPH10, MCM2, KCMF1, BRD8, CLIC4, ASRGL1, RBBP8, KPNA4, PPM1G, PCBP1, NAA10, TFG, BOP1, ACADM, RUVBL2, RALA, TUFM, CHAMP1, AATF, PHB2, ERLIN2, NUP93, CKAP2, ALB, TARS1, HNRNPH3, ATP6V1B2, DNAJC5, HMMR, TAGLN2, ALYREF, RPS8, PRCC, ASPH, SCOC, SMIM12, SPESP1, NUMA1, NHERF2, SRSF11, CLGN, SEC63, ITPA, ARHGEF2, DLD, NHERF1, TIMM13, TK1, MRE11, RPS5, WDR1, GRIPAP1, CBX5, AKAP5, BRK1, CHD8, SGTA, PSMD2, LRRFIP2, SMCHD1, GTF2F2, MRPL18, CCDC6, SRRM2, CHMP4B, UBE2M, BLTP3A, ATP5F1E, CNN3, PALM2AKAP2, WTAP, EXOC7, KRT18, ZYX, FSIP2, DR1, PA2G4, MYH10, RPL30, S100A11, NKAP, SRSF4, TOM1, C1orf122, CISD2, NOP2, HDLBP, AIMP2, PAICS, UBE2O, PSMD11, PRC1, TFIP11, CLNS1A, RDH13, PCNP, BRAP, STRBP, POLE3, CYB5B, DNAJA3, TUBB4A, NUP62, CCDC12, TIMM9, NUP98, MBIP, RBM39, ANLN, CORO1B, DELE1, GNG10, PPIE, SHMT2, NPM3, MOSPD2, DDI2, UTP14A, HYOU1, ACAA2, COPB2, SETD1A, LUZP1, SETD2, IDH3A, PKM, CAND1, KARS1, TIMCC, TBCA, CAP1, ZMYM2, ALDH9A1, FKBP15, NUFIP2, IARS1, ACTR2, UBAP2L, GLO1, PRRC1, G3BP1, CALCOCO2, EHMT2, GRSF1, NHP2, ATP1A1, AK2, PRKCSH, MAGED2, TBC1D31, HAUS6, MECP2, MRTO4, TIMM44, NOL7, KRI1, CGN, GOLGA4, TMSB10, EIF5, CAPN2, NOP58, CHMP1B, UBTF, GOLGA5, MAPK3, NOP56, PDE12, ATP5PD, PLS3, PICALM, RAD21, POLR1C, USP10, MAP4, ZNF830, UGP2, AAK1, CCNB1, CEP85, NANS, ESF1, FABP5, SLC35A4, IK, SNCB, MYEF2, OPTN, CRPPA, DNMT1, MCM3, LTV1, AFTPH, SNCA, M6PR, DPH2, HYPK, RPS11, ZFYVE16, GART, RTF1, XTBD1, AGPS, RBM8A, FLNC, RBBP4, STAMBP, EIF3H, HIGD2A, CCDC91, AKAP1, THRAP3, ENO2, RTF2, CCT6A, INF2, IMPDH2, EPB41, UTRN, FUBP1, PRDX1, KHDRBS1, AKR7A2, ANXA1, EPS15L1, SNRNP200, FLII, CPT2, DNAJA1, LDHA, PFDN6, SLA, PRPF3, MRPS7, NEFM, PSMC6, OGDH, HCFC1, BAG2, CHMP7, CLUH, OSBP, ACLY, RFC4, TOMM34, CCT3, RPS9, TRIR, SNX12, FTSJ3, TES, RANBP3, LBR, ZFR, MAPK1, ATP2B1, PRDX3, RBM33, CDK7, CD2AP, SF3B2, GTF2I, THOC2, SH3GLB1, SSBP1, PRDX2, DLG3, RSU1, ADH5, RPE, PLGRKT, KRT2, EPB41L2, PPP6R3, GORASP2, DRG1, MARCKSL1, PSMC4, DNAJC8, DMAP1, HBS1L, NEK9, MAP2K1, EEF1G, SLC4A1AP, CREBBP, EIF6, ZC3H4, CLPB, UBAP2, YWHAB, ARPC3, ATP5MF-PTCD1, ZMAT2, GLRX3, HADHB, BUB1, PMPCA, TOE1, PSME3, CCDC137, BCOR, RDX, CHCHD3, RCC1, NCOA3, DDX46, DYNC1LI1, VPS37C, NUDCD2, PIN1, RPS3, CTDSPL2, RNF40, RPL35, ACAT1, GSTO1, NOL12, TPD52L2, RAPH1, PPIG, PRPF31, ROCK2, IPO9, KIF15, SF3B6, SNRNP70, ASNSD1, TMED2, ZBTB10, DIAPH1, NCAPH, LMAN1, TPR, SNAP23, TMEM115, SON, CASP8, EEF1A2, RECQL5, PSMD6, BUB1B, SERBP1, ZNF638, ANXA6, ARPC5L, PHPT1, IGF2R, NOC2L, UNC45A, APPL1, CBX3, NAA15, DHX8, RPS2, PSMB6, BSDC1, VARS1, FAM50A, TFAM, CALR, DEK, RNH1, ATXN2, GALK1, DACH1, NSUN3, NUDT5, HDGFL2, SERPINH1, EIF3D, RANGAP1, CTNNB1, NDUFB6, PDXDC1, RNF213, UBE2N, DDX21, IMMT, DAZAP1, BCAS2, LSM12, ARG2, ARL6IP5, RBM27, RSL1D1, HNRNPDL, IPO7, RPRD2, API5, SSB, PSIP1, ATP6V1A, FKBP5, CDC40, PHACTR4, P3H1, SRSF3, STRN, EEF2, DDX6, DNTTIP2, RPL14, SRPRB, NHLRC2, PLRG1, BRD4, RFX1, PTMS, PUS7, PSMC2, FOSL1, TMEM109, ING5, CCDC22, CCDC50, BROX, RPS20, GPI, GNL3, ZPR1, SRSF9, SUCLG2, PPP1R10, SBDS, EIF3A, EIF4G2, C9orf78, NASP, UBA6, XPO1, POR, ECHS1, TOP2B, MRPS23, SMC3, PPHLN1, PHGDH, G3BP2, PRIM1, XRCC5, TMED10, DDRGK1, RNF20, NSF, EDF1, SLC1A5, PRKAR2A, EXOSC7, SF3A1, ACACA, RARS1, MAX, LMNA, NEFL, PEBP1, TTC19, MRFAP1, MAPK1IP1L, FLNA, VIM, RCN1, DCUN1D1, CTNNA1, BAZ2A, PGAM5, H1-2, RPAP3, ING3, REST, CAB39, RPN1, GPKOW, EIF2B4, YWHAQ, PRDX6, RPS7, TAF7, DHFR, TRMT61A, DHX9, EPB41L3, HNRNPA0, ACP1, RNPS1, DDB1, PSMA2, GPATCH8, PPP1R12A, BPTF, BOLA3, PPP4C, PPA1, IDI1, RNF2, ARFGAP2, MPRIP, NDUFAF4, RIF1, VDAC1, MDN1, DNAJC9, HNRNPL, SMC1A, RPL31, DNAJC2, CHMP2A, GOLGA2, SS18, SUCLG1, TACC3, LSM4, HNRNPD, RPL38, PPT1, FDX1, HNRNPF, NES, CKAP4, HMGB2, PRXL2A, ZNHIT6, DDX23, TBC1D10B, NCBP3, RPL19, HSDL2, COPZ1, BAG3, TRUB1, PEX14, LUC7L3, TUBG1, EIF4G3, CCT7, RPL8, FLOT1, LASP1, PPP1R9B, UBE2L3, HSPA4L, COX5B, SRSF2, NAP1L4, HDGF, SART3, GPRASP2, BCLAF1, AMFR, STEEP1, TRAF6, USO1, STUB1, KRT9, HAUS3, CHMP3, THUMPD1, TRIP11, MDH2, NFKB2, CALD1, CISD1, YWHAZ, ABCF1, PPP1R8, SRPK2, HNRNPU, EXOSC10, CD99, FAM32A, MRPL44, KNSTRN, ETFB, KHNYN, UBA5, ATXN2L, SAP18, NEMF, CDKN2A, CDC73, PRKDC, HARS1, PARK7, SPAG9, HIP1, RPL23, GABPB1, TBL2, GPATCH4, NONO, CHCHD6, CCAR1, ZC3H11A, AAMDC, UBQLN2, EIF4A1, ZNF207, TUBB4B, EMD, XRN1, MRPL41, ZC3H14, OXSR1, FLOT2, RPL29, RCC2, KRT1, LUC7L2, SPTAN1, HAT1, CLSPN, NDUFS8, FYCO1, LRRC59, PPIL1, EPS15, SMARCC1, TKT, AIP, PEX13, PCCB, BICD2, IRF2BPL, MAP7D3, MRPL39, GATD3, HEATR3, RPL37, CSNK1E, RPA2, MCAM, LSM14B, SYNCRIP, MRPL46, DOHH, RBM25, FASN, MRPS18B, TRAPPC3, UBA2, UCK2, SMC2, HSPA9, STX7, CDC5L, S100A9, TOMM22, ELOB, PDAP1, EIF3E, BSG, NDUFA2, UBE2C, PCYT2, DCTN2, STRN4, WBP11, CSTB, TTLL12, NUP50, PRP4K, HMGA1, NDUFA7, LILRA5, WASF1, MSH6, PPIB, PSME1, ISCU, IRF2BP2, NSA2, YARS1, SFXN1, DYNC1I2, MFF, RTRAF, HNRNPLL, PCCA, NDUFA13, PSMD12, ENAH, IGF2BP2, RPRD1B, CHTOP, TIMM8A, PFDN4, RPL5, STK10, GOLGA3, ARLN, NIN, UBE2D3, ANP32E, CHERP, CLTA, MTDH, SRSF1, RSF1, IGF2BP3, BTF3, ADD2, MAD1L1, SF3B5, HNRNPUL1, RPS17, CAAP1, RSRC2, LETM1, COPS5, TOP1, AHNAK, SYAP1, VAT1, PSMD7, XRCC6, SPAG5, OTUD6B, DHX16, CBX1, ACTR1A, BOD1L1, NCAPG, CCT8, MYH9, NELFE, HNRNPH2, SUMO1, CADM1, DSP, PGRMC1, ANXA5, HOOK1, ATP5PF, BMS1, MFSD1, SF3B3, PCBP2, MSN, CENPE, INTS13, SRSF7, MCM7, CLCC1, CLTB, ADRM1, RSRC1, IPO5, IKBKG, CHMP2B, C12orf43, PTMA, BYSL, FARSA, VCP, HIP1R, HSPE1, BCL2L13, PCNT, HSPB1, HINT1, TCP1, PSMD14, PABPN1, RBM26, EIF3J, GANAB, DBNL, RHOC, CLTC, KLC1, EIF5A2, PPP1CA, CKMT1A, EIF3I, EDC4, VDAC3, RRBP1, PRPF19, SUB1, RWDD1, NPM1, SLK, LARS1, SUPT6H, NOSIP, TSC22D4, PDLIM1, RPS28, AP1G1, TTC1, EIF4A3, SUPT16H, DDX5, ARPC1B, COTL1, SMARCC2, CSTF1, MCM6, PTPN11, GOT2, CAPRIN1, ORC2, GAPDH, SIN3A, MRPS28, UPF1, TTC5, SRP68, PDCD5, ARPC2, DSG2, HDHD5, CHCHD2, CCT2, PFN2, EIF3K, DCP1A, SRF, MTCH2, LUC7L, PQBP1, RBMS1, COX7A2, LMNB2, BIRC5, PAK2, RAD50, TMF1, ECH1, RUVBL1, RABEP1, SLC3A2, PPP2R1A, SCRIB, TBL3, FUBP3, GMPS, MDC1, EIF3M, PSMC5, AIMP1, SPCS2, PPP1R11, ESD, CPSF6, TRAP1, ATP5ME, CKS2, NDUFS3, PRPF4, SRM, SWAP70, HSPA5, AFF4, CSNK1D, AGK, RPS15, RBM14, TTF2, NDUFB4, ACBD3, RCN2, DUS3L, GCC2, PC, TP53BP1, RPL6, NXF1, CEBPZ, PDHA1, ALDH18A1, SNX2, TPX2, PNPT1, SMARCAD1, YWHAH, PRKRA, HADHA, SARNP, DDX41, LIMA1, RTN1, TIMM10, HNRNPM, UCHL3, RPRD1A, NDUFB5, CKB, MTPN, ERH, NAMPT, SNAP29, SDHAF3, RIOX1, AKAP13, ACO2, SLC7A5, PPFIA1, DNAJC3, ANP32A, ERC1, COA3, TECR, RBM19, LLPH, UBE2V1, LYAR, GRPEL1, JPT1, PSMA3, CSRP2, UBXN1, CTTN, TMX1, CMC1, COX4I1, RPA3, MTREX, SMNDC1
